Paper: PMC6362094
Gene lists read by software from the paper's tables and supplementary files (Rummagene). Names were converted to human gene symbols, whatever the organism studied; row order is not kept.

Column: 41598_2018_38007_MOESM2_ESM.xlsx-Ark1-Gene
Caption: Clinical diagnosis and genotypes of 487 individuals
Genes (81): PCARE, TRPM1, CNGA1, LRAT, CNGB3, CRX, FAM161A, GNAT1, CNNM4, PDE6B, PROM1, GUCY2D, CRB1, CDH23, RP1, FLVCR1, BBS1, AIPL1, BBS5, RDH12, GRM6, MAK, PCDH15, CNGB1, SNRNP200, EYS, CACNA2D4, ALMS1, PRPF31, PRPH2, KCNV2, RPE65, BBS12, WHRN, CACNA1F, RPGRIP1, BBS10, RHO, PRPF8, GUCA1A, CHM, ABCA4, BEST1, BBS9, IDH3B, MYO7A, TTC8, BBS4, USH2A, CABP4, MKS1, GPR179, CLRN1, SAG, RLBP1, CDHR1, IMPG2, MERTK, BBS7, IQCB1, NR2E3, MKKS, RP2, CERKL, CA4, GRK1, USH1C, CEP290, TULP1, RGS9, RPGR, RDH5, PDE6A, PITPNM3, ADGRV1, CDH3, BBS2, ADGRA3, TOPORS, RAB28, IMPDH1

Column: 41598_2018_38007_MOESM2_ESM.xlsx-Ark1-Gene_additional_variants
Caption: Clinical diagnosis and genotypes of 487 individuals
Genes (32): RPGR, MYO7A, CDH23, PCDH15, RP1, TRPM1, BBS9, ABCA4, IQCB1, BEST1, BBS1, ADGRV1, RBP4, CACNA1F, RLBP1, RGS9, PDE6B, ARL6, GPR179, TTC8, CNGB3, BBS10, ELOVL4, USH2A, CLRN1, PDE6C, CNGB1, PDE6A, EYS, CNGA1, IMPDH1, PROM1
